Source: Rummagene, which extracts columns of genes from supplementary tables. Genes are given as human symbols even where the study used another organism, and not in the table's order.

Genes (19): ADCY5, ADRA2A, C2CD4B, CRY2, DGKB, FADS1, G6PC2, GCK, GCKR, GIPR, GLIS3, IGF1, MADD, MTNR1B, PROX1, SLC2A2, SLC30A8, TCF7L2, VPS13C
Column: zdb1266.nxml--Nearest_gene
Caption: loci displaying similar patterns into groups based on the presumed mechanism of action in **Table 1**  Associations of 19 SNPs previously associated with fasting glucose, fasting insulin, and/or 2-h glucose on detailed physiologic measures of insulin processing, secretion, and sensitivityInsulinogenic index†17,402MADDVPS13CTCF7L2SLC30A8GIPRC2CD4BMTNR1BGCKFADS1DGKBPROX1G6PC2GCKRIGF1ADCY5ADRA2ACRY2SLC2A2GLIS3

Paper: PMC2857908
